Paper: PMC6341665
Gene lists read by software from the paper's tables and supplementary files (Rummagene). Names were converted to human gene symbols, whatever the organism studied; row order is not kept.

Column: ol-17-02-1537.nxml--Gene
Caption: cancer (carcinomas and carcinomas in situ), CDH1 is on the top of the list (**Table VI**)  Top mutated genes in all breast cancer typesPIK3CATP53MED12CDH1GATA3
Genes (5): GATA3 MED12 TP53 CDH1 PIK3CA
